Source: Rummagene, which extracts columns of genes from supplementary tables. Genes are given as human symbols even where the study used another organism, and not in the table's order.

Genes (1412): AASDHPPT ABCA8 ABCB10 ABCC10 ABCC5 ABCG1 ABHD14A ABHD14B ABHD2 ABR ACADS ACADSB ACAP2 ACER3 ACOT7 ACP5 ACTA1 ACTN1 ACTR3 ADAM12 ADAM19 ADAM9 ADAMTS12 ADAP2 ADAT1 ADCY9 ADD3 ADH1B ADHFE1 ADIRF ADM ADPGK AFAP1 AFAP1L2 AFTPH AGFG1 AGPS AIF1 AIF1L AKAP1 AKR1E2 AKT2 ALDH1A1 ALDH1L2 ALDH6A1 ALG5 ALOX5 ALOX5AP AMPD2 AMPD3 ANAPC16 ANGEL1 ANGPTL1 ANGPTL2 ANKRD40 ANKRD44 ANKS1B ANLN ANTXR2 ANXA2 ANXA9 AP1AR AP1S2 AP1S3 APBB2 APEH APLP2 APOA1 ARF1 ARF6 ARHGAP18 ARHGAP30 ARHGAP35 ARHGEF15 ARHGEF4 ARHGEF6 ARL4C ARMC8 ARPC2 ARPC5L ASAP1 ASPM ATF3 ATOH8 ATP11B ATP13A5 ATP1B3 ATP2B4 ATP2C2 ATP5MC2 ATP6V0E1 AZI2 B3GNT5 B3GNT9 B4GALT5 BAAT BACH1 BAG1 BAIAP3 BANK1 BBIP1 BBOF1 BBS1 BBS7 BCAP29 BCAT1 BCL2 BCL2L14 BCL6 BCL9L BCORL1 BDH2 BEX5 BICD1 BICDL1 BID BIRC5 BIVM BLTP1 BLZF1 BMAL2 BMP2K BMP8A BNC2 BNIP2 BPNT2 BSPRY BTG2 BTG3 BUB1 BUB1B C11orf24 C11orf52 C12orf75 C16orf46 C16orf89 C18orf54 C19orf12 C1QC C1QTNF7 C1orf216 C5AR1 C5orf22 C6orf89 CA4 CACNA1A CACNA1S CADM1 CALHM6 CALU CAMK2B CANT1 CAPS CAPSL CARMIL1 CARTPT CASP1 CASP4 CAT CATSPERZ CAV2 CAVIN2 CBL CBX7 CCDC110 CCDC13 CCDC146 CCDC170 CCDC28A CCDC40 CCDC85A CCDC88A CCDC91 CCDC93 CCL28 CCM2 CCNB2 CCNE2 CCNP CCR1 CCSAP CD163 CD209 CD24 CD276 CD300A CD33 CD40 CD44 CD68 CD79A CD86 CDC14B CDC23 CDC25B CDC42EP3 CDCA2 CDCA3 CDCA7 CDH11 CDH16 CDK17 CDK19 CDK6 CDK8 CDKN1C CDKN3 CDT1 CENPA CENPF CENPK CENPL CEP135 CEP41 CEP55 CEP68 CEP85L CFAP126 CFAP43 CFAP68 CFAP70 CFAP91 CFD CGNL1 CH25H CHCHD7 CHD1L CHD2 CHD9 CHEK2 CHGA CHIC2 CHLSN CHN1 CHST11 CHSY1 CHSY3 CHUK CIRBP CIROZ CKLF CKM CLCNKB CLDN3 CLEC11A CLEC3B CLEC4A CLEC7A CLIC3 CLN5 CLTRN CLYBL CNOT4 CNRIP1 COA1 COG1 COL12A1 COL13A1 COL14A1 COL1A1 COL1A2 COL23A1 COL3A1 COL5A1 COL5A2 COL6A1 COL6A2 COL6A3 COL9A3 CORO1C COTL1 COX16 COX20 COX5B COX7C CPAP CPNE9 CPQ CRABP1 CREB3L1 CREB5 CRTAC1 CRY2 CRYBB3 CRYBG3 CRYGN CSE1L CSF1R CSGALNACT1 CSGALNACT2 CSK CSNK1G3 CSTA CTBP2 CTHRC1 CTSC CTSD CTSK CTSS CTSZ CTU2 CUX2 CXADR CXCL16 CXCL5 CYB5D1 CYB5D2 CYBB CYTH1 DAB2 DBP DCAF15 DCP1A DDB2 DDC DDI2 DDIAS DDX18 DDX21 DDX25 DDX60L DENND1B DENND4B DERL1 DGKI DHRS12 DHRS3 DHRS7 DIAPH2 DIO1 DIO2 DLG2 DLGAP5 DMRT3 DMXL2 DNAAF8 DNAH6 DNAI7 DNAJC12 DNAJC28 DNAJC3 DNAJC4 DNAL1 DNALI1 DNASE1L3 DNMT1 DOCK2 DOCK4 DOCK8 DOK2 DPEP3 DPP4 DPT DPY19L1 DRC11 DRC3 DRC8 DSE DSTYK DTL DTNB DTX3 DUOX1 DUOX2 DUOXA1 DUOXA2 DUSP14 DYNLRB2 DYRK2 DZIP3 EBAG9 ECHDC2 ECM1 ECRG4 ECT2 EDN3 EDNRB EED EEF1D EFCAB6 EGR1 EGR2 EHD2 EIF4B EIPR1 ELAPOR1 ELF4 ELMO1 EMCN EMILIN1 EMILIN2 EML5 ENOSF1 ENPP2 ENTREP1 EOGT EPAS1 EPB41L4B EPHB6 EPHX2 EPS15L1 EPS8L2 EPSTI1 ERLIN2 ERO1A ERO1B ESYT1 ETF1 ETFRF1 ETNPPL ETS1 EVA1A EVX1 EXO5 EXOC6 EXOC7 EXT1 EZH2 FAAH FADS1 FAM114A1 FAM117A FAM120AOS FAM124A FAM135A FAM13A FAM169A FAM174B FAM184B FAM20B FAM20C FAM81B FANCI FAP FAS FAXDC2 FBLIM1 FBXL16 FBXO16 FBXO41 FBXO44 FBXO7 FBXO9 FCER1G FCGBP FCGR2A FCGR2C FDX1 FEN1 FGFR2 FGFRL1 FHDC1 FHL1 FICD FJX1 FKBP2 FLNA FLRT1 FLVCR1 FMOD FN1 FNDC3B FNIP1 FOLR1 FOSB FOSL2 FOXE1 FOXO3 FOXO4 FPR3 FRAS1 FRMD4A FRMD6 FSCN1 FSD1L FSTL1 FTCD GADD45B GAL3ST3 GALNT9 GARNL3 GART GAS2L3 GAST GATAD2B GATM GCC1 GCSH GDF10 GDF2 GFPT2 GGCT GGH GGT7 GHDC GINS1 GK GLCCI1 GLIPR1 GLRX2 GLS GM2A GNA14 GNAI2 GNAS GNB4 GNB5 GNG7 GNPTAB GPAT4 GPM6A GPNMB GPR107 GPR161 GPR176 GPR35 GPR65 GPR83 GREM1 GRID1 GRIN2C GTF3A GTPBP4 GTSE1 GUCY1B1 HAS3 HAUS6 HAVCR2 HBEGF HCK HDIP1 HDLBP HELLS HES1 HEY1 HGD HHEX HHLA1 HIF1A HIKESHI HINT2 HIRA HJV HLF HMGA2 HMGXB4 HMMR HMOX1 HNF4A HNMT HOXB7 HPGDS HPR HPS5 HPS6 HS3ST1 HSD17B14 HSD17B3 HSD17B6 HSP90B1 HSPA5 HSPA6 HSPB6 HYCC1 ICAM1 ID1 ID4 IFI16 IFI30 IFI44 IFT140 IFT57 IFT74 IFTAP IGF2BP3 IKBIP IKBKB IL10RA IL13RA1 IL1RAP IMPA2 INHBA INPP5J INSIG1 IP6K3 IPCEF1 IPPK IQCH IQCK ISG15 ISY1 ITFG2 ITGA4 ITGAM ITGB2 ITGB5 ITIH5 ITM2A ITPR2 ITPRIPL2 ITSN2 IVD IVNS1ABP JADE1 JAK2 JARID2 JMJD8 JOSD2 JPT1 JUN JUND KAT5 KAT6B KBTBD11 KCNAB1 KCNIP4 KCNJ13 KCNJ16 KCNJ2 KCNQ1 KCTD1 KCTD5 KDM1B KDM4B KHDRBS2 KHSRP KIAA0930 KIF14 KIF18B KIF1B KIF23 KIT KIZ KLF7 KLHDC9 KLHL22 KLHL31 KLHL7 KLK4 KNTC1 KPNA2 KPNA4 KPNB1 KRAS KRCC1 KY KYNU L1TD1 LACC1 LAIR1 LAMB3 LAPTM5 LARGE2 LAT2 LATS2 LCP2 LDB3 LDLR LDLRAD3 LEPROTL1 LGALS1 LGALS8 LGI4 LHFPL2 LHPP LIAT1 LILRB1 LILRB2 LIMK2 LIMS1 LIPG LIPI LIX1 LMCD1 LMF1 LMNB1 LMO3 LMOD1 LNP1 LONP2 LONRF3 LOX LOXL1 LOXL2 LPCAT1 LPCAT2 LPXN LRCH1 LRP1 LRP12 LRP1B LRP2 LRRC23 LRTOMT LTBP1 LTBP3 LTBP4 LTN1 LY96 LYPLA1 LYRM7 MAB21L2 MACROH2A1 MAD2L1 MAN1C1 MANEA MAOA MAP1B MAP2K3 MAP4K4 MAP7 MAP7D1 MAPK1 MARCKS MATN2 MAZ MBD4 MBTPS1 MCF2L MCL1 MCM2 MCM4 MCM6 MCOLN1 MCUB MDH1B MED14 MED25 MED6 MEF2A MEI1 MELK MFAP2 MGMT MIB2 MICAL2 MICB MIGA1 MINDY2 MIS18BP1 MKNK1 MMD MMD2 MMP1 MMP28 MMP9 MORN1 MOV10L1 MPC2 MPEG1 MPP2 MPPE1 MPPED2 MRO MROH1 MS4A1 MS4A4A MS4A6A MS4A7 MSL1 MSR1 MT1F MT1G MTARC2 MTCH1 MTERF2 MTERF4 MTFR2 MTHFD1L MTHFD2 MTHFD2L MTURN MTUS2 MYBL1 MYD88 MYH11 MYH2 MYH9 MYO1A MYO1B MYO1F MYO5A MYOC MZF1 NABP1 NABP2 NAMPT NBPF10 NBPF3 NBR1 NCAPG NCEH1 NCF2 NCF4 NCKIPSD NCOR2 NCS1 NDC1 NDC80 NDE1 NDRG2 NDUFAF4 NEBL NECAP2 NEDD1 NEDD4L NEK2 NEK6 NFIA NFIB NFIC NFRKB NHSL1 NICOL1 NID1 NKX2-1 NKX6-3 NLN NMNAT3 NMT1 NNMT NOP53 NOSTRIN NOXA1 NPC1 NPL NPM2 NR1H3 NR4A1 NREP NRIP1 NRP1 NTAN1 NTN1 NTRK2 NUB1 NUCKS1 NUDT16 NUF2 NUP160 NUP88 NUSAP1 NUTF2 OAS2 OAS3 OCA2 ODAD1 ODR4 OGFOD1 OGFRL1 OGT OLFML2B ORC6 OSBPL11 OSBPL3 OTOS OTULIN P3H1 P4HA1 P4HA2 PACC1 PACSIN1 PAK2 PAK3 PAPOLG PARD6G PARP12 PARVA PARVG PATL1 PATZ1 PAX8 PBXIP1 PCDH7 PCLAF PCMTD1 PCNT PCNX2 PCOLCE PCYT1A PDCD2 PDCD4 PDCD6 PDE1A PDE4DIP PDE8B PDLIM4 PDS5B PEBP1 PELI1 PER1 PER2 PEX11A PFKFB3 PGBD4 PGM2 PGM2L1 PHAF1 PHC1 PHF19 PHLDA2 PHTF2 PHYHD1 PI16 PID1 PIGW PIH1D2 PIK3AP1 PIK3R5 PIM1 PIWIL4 PKIB PLA2G6 PLAU PLAUR PLBD1 PLEKHA8 PLEKHG4B PLK2 PLP2 PLPP3 PLSCR1 PLTP PLVAP PLXDC2 PLXNA1 PLXNC1 PLXND1 PMAIP1 PODN POGLUT2 POLI POLR2B POSTN PPHLN1 PPID PPIL6 PPME1 PPP1R13B PPP1R14B PPP1R14C PPP1R18 PPP1R3E PPP2R2A PRB1 PRC1 PRCP PRELID2 PRIM2 PRKACA PRKCQ PRKX PROCR PRRC2C PRTG PSD3 PSD4 PSMB10 PSMB8 PSMB9 PSMG4 PTGS1 PTH PTP4A1 PTPN22 PTPRE PTPRG PTPRN2 PTPRO PWWP3B PXDN PYGL QKI QPCT QRICH1 QSOX1 R3HDM4 RAB12 RAB27A RAB31 RAB36 RAB6A RABGGTB RABIF RAC2 RACGAP1 RACK1 RAD51AP1 RAG2 RAI14 RALA RAMAC RANBP3 RAP1GAP RAP2A RASAL2 RASIP1 RASSF6 RBBP6 RBKS RBL1 RBM15 RBM17 RBM47 RBM8A RBMS1 RBMS3 RBPJ RC3H1 RC3H2 RCC2 RCE1 RCHY1 RCOR1 RDH12 RDH13 RECQL REEP5 RERGL RETSAT RFESD RGCC RGS13 RGS16 RGS8 RHBDD1 RHBDD3 RHEB RIC3 RIOX2 RIT1 RMDN1 RMND1 RNASE6 RND3 RNF145 RNF166 RNF19B RNF24 ROR1 RORC RP2 RPAP2 RPL10 RPL15 RPL7 RPP40 RPS24 RRM2 RSPH1 RSU1 RTN2 RUBCNL RUNDC3A RUNX1 RUNX2 RXFP1 RYR2 S100A11 S1PR3 SACS SAMD14 SAMD9 SAMSN1 SAP30L SATB2 SBF1 SBSPON SCAF11 SCAF4 SCARA5 SCD SCHIP1 SCUBE3 SDC3 SEC23A SEC62 SECISBP2L SELENBP1 SELENOI SEMA3D SEMA3G SEMA4C SENP8 SERGEF SERHL2 SERP1 SERPINE1 SERPINH1 SERTM1 SETD4 SETD7 SETMAR SFRP5 SFSWAP SFXN3 SH2B1 SH3BGRL2 SH3BGRL3 SH3KBP1 SH3PXD2B SH3RF1 SHCBP1 SHE SHISA2 SIRPA SIX4 SKIDA1 SKP1 SLA SLAMF8 SLC15A3 SLC16A1 SLC16A3 SLC20A1 SLC22A7 SLC25A15 SLC25A23 SLC25A24 SLC25A29 SLC25A42 SLC25A43 SLC26A2 SLC26A7 SLC2A3 SLC31A2 SLC36A1 SLC38A6 SLC48A1 SLC4A11 SLC4A1AP SLC4A4 SLC4A5 SLC7A7 SLC8A1 SLCO2B1 SLF1 SLF2 SMAP2 SMCHD1 SMDT1 SMOC2 SMOX SNAI2 SNED1 SNRPA1 SNRPN SNX10 SNX20 SNX5 SOAT1 SOCS3 SOD2 SOD3 SORBS2 SORD SOS2 SOSTDC1 SOX10 SOX15 SPACA9 SPAG1 SPAG4 SPAG8 SPARC SPATA17 SPATA31F1 SPG11 SPG7 SPHK1 SPIRE1 SPMIP5 SPP1 SPPL2A SPTBN1 SPX SRD5A1 SREBF1 SRGAP2 SRGN SRPK1 SRPX2 SSC4D ST3GAL6 ST6GAL2 ST8SIA4 STAC2 STAMBPL1 STARD4 STAT1 STEAP1 STIL STING1 STK10 STK17A STK38 STK4 STT3B STX6 STXBP5 STXBP5L SULT1C2 SUSD1 SVIP SYK TACC2 TAF1D TAGLN2 TAP2 TBC1D16 TBCE TCAP TCERG1 TCTN3 TDG TDO2 TEF TENT4A TEX264 TFAP2B TFCP2L1 TFEC TFF3 TFPI2 TGFB1 TGFBI TGFBR1 THAP4 THAP9 THBS1 THBS2 THRA TIA1 TIAM1 TIAM2 TIMP1 TK1 TLE2 TLE3 TLR1 TLR2 TLR4 TM9SF4 TMED4 TMEM132A TMEM139 TMEM158 TMEM176A TMEM176B TMEM204 TMEM33 TMEM41A TMEM43 TMEM45A TMEM50B TMEM80 TMEM88 TMT1A TNC TNFAIP1 TNFAIP3 TNFAIP6 TNFRSF19 TNFRSF1B TNFRSF21 TNFSF10 TNFSF4 TNNC2 TNS2 TNXB TOB1 TOB2 TOP2A TOP6BL TPM3 TPM4 TPMT TPO TPP1 TPPP TPX2 TRAF5 TRAK1 TRAPPC6A TRAPPC9 TRIB2 TRIM14 TRIM66 TRIO TRMT9B TSC22D1 TSHR TSLIG3A TSPAN31 TSPAN8 TSSK2 TSSK6 TTC13 TTC31 TTC39B TTL TUB TUBA1A TUBA1B TUBA1C TUBB2A TUBD1 TUSC3 TUT7 TWF1 TWIST1 TYROBP UBA6 UBAP2L UBE2D1 UBE2E2 UBE2H UBE3C UBQLN4 UBTD2 UBXN10 UBXN2B UGCG UGP2 UHRF1 ULBP2 UPF3A UQCR10 URI1 USP24 USP25 USP31 USP32 USP48 USP54 UST UTP23 VCAN VDAC3 VGLL2 VIM VIT VOPP1 VPS37C VSIG4 WASF1 WASF3 WDR41 WDR5B WDR72 WDTC1 WIPF1 WSCD2 WWOX XAF1 XPO1 YARS1 YIPF4 YWHAH YY1 ZBED3 ZBTB16 ZBTB17 ZBTB45 ZBTB47 ZC2HC1C ZC3H4 ZCWPW2 ZEB2 ZFAND2B ZFP3 ZFP36L1 ZFP36L2 ZFTRAF1 ZFYVE16 ZMAT4 ZMYND11 ZMYND12 ZNF114 ZNF148 ZNF160 ZNF169 ZNF19 ZNF213 ZNF226 ZNF267 ZNF281 ZNF287 ZNF316 ZNF32 ZNF33B ZNF34 ZNF345 ZNF396 ZNF415 ZNF540 ZNF548 ZNF592 ZNF644 ZNF658 ZNF709 ZNF738 ZNF747 ZNF764 ZNF768 ZNF770 ZNF782 ZNF79 ZNF844 ZRANB2 ZWINT ZYX
Column: pone.0037807.s003.xls-J-Unnamed_3
Caption: probes using the criteria of 2 fold described in Material and methods (ATC list (**Table S3**)  Deregulated mRNA in ATC. (XLS)  Click here for additional data file

Genes (385): AASDHPPT ACER3 ACVR1 ADAP2 ADGRV1 ADH1B ADHFE1 ADIPOQ AGAP1 AGR2 AGRN AHNAK2 AKAP13 AKR1E2 ALKBH8 AMIGO2 AMMECR1 ANK2 APOE APRT ARC ARF1 ARID4A ARK2N ARPC5L ATP6V0A1 ATRX B3GNT7 BAAT BAD BAZ2B BBS7 BBX BCL2L14 BCL9L BICD1 BRAP C10orf90 C12orf43 C1QTNF7 C21orf91 CA13 CAMK2D CAMK2N1 CAMSAP1 CASP10 CAV2 CCDC146 CCDC170 CCDC40 CCN5 CCND1 CCND2 CD47 CDC25B CDH3 CDH6 CDK19 CEP135 CEP350 CEP41 CEP97 CERS6 CFAP70 CFD CHGA CIROZ CITED1 CLDN1 CLIC5 CLPS CMTM6 COL13A1 COQ8A CORO1C CORO2A COX15 CPAP CRYBB3 CSGALNACT2 CTSD CXCL16 CYCS DCAF15 DCAF16 DCBLD2 DCN DDB2 DDC DDHD1 DENND1B DERL1 DNAH6 DNMT1 DOCK9 DPP4 DPT DPY19L1 DRC2 DTX3 DUSP4 DYRK2 ECT2 EFHD2 EFNB2 EIF1AD EIF4B EMILIN2 ENDOD1 ENTPD1 EPHA2 EPHA4 ERGIC1 ESYT1 ETV5 F11R FAM114A1 FAM135A FAM20A FAM43A FAS FLVCR1 FNIP1 FTCD GALNT7 GALNT9 GARIN1B GARNL3 GAS1 GAST GATM GCC1 GDF2 GGCT GNAI2 GPR35 HAS3 HDAC8 HDAC9 HDLBP HEY2 HGSNAT HJV HMGA2 HMGXB4 HPR HPS6 HS2ST1 HS3ST1 HSP90B1 HSPB6 ICAM1 IER5L IFTAP IGF2R IKBIP IKZF4 IL13RA1 IL17RD INPP5F ITPR2 KCNH6 KCNJ2 KCTD5 KDM5A KDM7A KLHDC8A KLHL2 KLK4 KPNA2 KPNB1 KRAS LACC1 LCORL LEPROTL1 LGI4 LGR4 LIG4 LIN52 LNPK LONRF2 LPAR5 LPL LRP12 LRP4 LRRK2 LSR LTN1 LYVE1 MACROD2 MACROH2A1 MAGEE1 MAML3 MAP2K3 MAP7D1 MAPK13 MAX MAZ MCF2L MCOLN1 MCTP2 MEAF6 MED29 MIDN MMD2 MORN1 MOV10L1 MPZL2 MREG MTHFR MTRFR MTUS2 MYEF2 MYH10 MYH11 MYO6 N4BP1 NAA16 NCBP3 NCOA3 NEDD4L NF1 NFAT5 NFRKB NICOL1 NOL9 NPW NRCAM NUFIP2 NUTF2 OMD OTUD6B OTULIN P4HA2 PARP12 PARP14 PARVA PAX8 PCNT PHF12 PHLDA2 PI4K2A PLAG1 PLEKHA8 PLEKHG4 PLK2 PLXNC1 PODN POLI PPP1R14B PPP1R3B PRB1 PRICKLE1 PRLH PRR15 PRRC1 PSD3 PSPC1 PTAR1 PTH PTPRG PYGB PYGM QPCT R3HDM4 RAB14 RABIF RAP2A RAP2C RASA3 RASSF6 RBM24 RC3H2 RCAN3 RCE1 RERGL RFX7 RGS8 RIOX2 RNF19B RNF24 RORA RP2 RPL28 RPS11 RPS6KB1 RSU1 RUBCN RUNDC3A RYR1 SBSPON SCARA5 SCEL SEC24A SEH1L SERPINA1 SERTAD2 SF3A2 SFN SH2D4A SHROOM3 SHROOM4 SIPA1L2 SLC15A4 SLC25A29 SLITRK2 SMARCA4 SMARCD2 SNX20 SOS2 SOX10 SOX4 SPATA18 SPATA21 SPATS2 SREBF1 STAM STAT5A STING1 STXBP5 SYNGR2 SYTL1 SYTL5 TAF4 TAT TBC1D16 TCF3 TENM1 TENT4A TESC TET3 TFPI TGFB1 THBS1 THSD4 TIAM2 TIMP4 TK2 TMEM108 TMEM33 TMEM41A TMEM87B TMT1B TNFRSF10A TNIK TP53INP1 TP53RK TPPP TRIB2 TRIM14 TRMT9B TSSK2 TSSK6 TTI1 TUSC3 UBE2E2 UBE2K UBE2R2 UBE2Z UBFD1 UBQLN4 UBR5 UHMK1 ULK3 VIT VPS37C VWA5A WDR72 WSCD2 WWOX XPR1 YWHAH ZFTRAF1 ZNF19 ZNF217 ZNF226 ZNF281 ZNF316 ZNF334 ZNF345 ZNF589 ZNF608 ZNF621 ZNF644 ZNF93
Column: pone.0037807.s004.xls-ATCetPTCratiofiltre-Unnamed_3
Caption: criteria, all PTC presented 337 commonly upregulated and 173 commonly downregulated probes (PTC list (**Table S4**)  Deregulated mRNA in PTC. (XLS)  Click here for additional data file

Paper: PMC3480355
